Paper: PMC8710732
Gene lists read by software from the paper's tables and supplementary files (Rummagene). Names were converted to human gene symbols, whatever the organism studied; row order is not kept.

Column: fmicb-12-805223.nxml--DUBs
Caption: accurately. These DUBs that play a dual role in PRRs signaling are summarized in **Table 1**  The multiple roles of deubiquitylating enzymes (DUBs) in pattern-recognition receptor (PRR) signalingUSP13USP14USP15USP18USP27XOTUD4OTUD5 (DUBA)OTUB1CYLD
Genes (8): CYLD, OTUB1, OTUD4, USP13, USP14, USP15, USP18, USP27X
